Paper: PMC3217937 (part 20 of 20)
Source: Rummagene, which extracts columns of genes from supplementary tables. Genes are given as human symbols even where the study used another organism, and not in the table's order.

Column: 1756-0500-4-471-S5.XLS-sourceBatch660110-Uterine_leiomyoma_vs_uterine_leiomyosarcoma_Quade_B_J_et_al
Caption: In the total of 7**5**  Additional file 5Table S4. 72 differentially expressed gene sets  Click here for file
Genes (1180): ABCC1 ABI2 ABL1 ACADVL ACAT1 ACKR1 ACSL1 ACTB ACTC1 ACTG2 ACTL8 ADAM17 ADD1 ADD2 ADH5 ADH6 ADIPOQ ADM ADRB3 ADSS2 AEBP1 AGA AGPAT1 AGPAT2 AKAP1 AKR1C1 ALCAM ALDH18A1 ALDH7A1 ALPG ALX1 AMD1 AMPH AMT ANK2 ANK3 ANKRD46 ANP32A ANXA2 ANXA4 ANXA5 ANXA7 AOC3 AP2S1 AP3B1 APC APEX1 APLNR APLP2 APOA1 APOA2 APOC4 APOD APPBP2 AQP1 AR ARCN1 ARHGAP1 ARHGAP22 ARHGAP35 ARHGAP4 ARHGEF12 ARHGEF16 ARID3A ARL1 ARL4D ARPC2 ARPC4 ATIC ATM ATN1 ATP1A1 ATP1A3 ATP1B1 ATP2B3 ATP5F1A ATP5F1C ATP5F1D ATP6V0B ATP6V0C ATP6V1A ATR ATRX ATXN10 ATXN2L AVPR1B B2M B4GALT1 BABAM2 BAD BAK1 BAMBI BCAP31 BCKDHA BCL2 BCL2A1 BCL2L2 BCL7B BCLAF1 BDKRB1 BIRC3 BLMH BMERB1 BMP7 BMPR1A BMS1 BRD2 BSG BTG3 C1QB C1R C8A C8B CA1 CA3 CA5A CA9 CACNA1C CACNB2 CACNB3 CAD CALD1 CALM3 CALR CAMK2G CANX CAP1 CAPG CAPRIN1 CASP4 CASP5 CASP8 CAV1 CCDC106 CCDC85B CCKAR CCL17 CCN2 CCNA1 CCND2 CCNE1 CCNG1 CCNI CCT3 CD164 CD19 CD22 CD24 CD27 CD302 CD34 CD3E CD40LG CD63 CD70 CD81 CD83 CD9 CD99 CDC123 CDC16 CDC20 CDC37 CDC42EP1 CDH1 CDH11 CDH13 CDH5 CDH8 CDK10 CDK7 CDK8 CDK9 CDKN2A CDKN2D CDR2 CEACAM4 CELA2B CELSR2 CENPA CETN2 CFAP410 CFTR CHGB CHKA CIITA CITED1 CKAP4 CKM CKS1B CKS2 CLCNKA CLCNKB CLDN10 CLINT1 CLK2 CLPP CLTC CMTR1 CNN1 CNTNAP1 COIL COL14A1 COL15A1 COL16A1 COL3A1 COL4A1 COL4A2 COL4A5 COL4A6 COL5A1 COL5A2 COL6A3 COMMD1 COMP COMT COPA COPS2 COX5A COX5B COX6A1 COX7A2 COX7B COX7C COXFA4 CPE CPNE1 CPOX CREB3 CRIP1 CRMP1 CRYAA CRYGA CRYZ CSDC2 CSE1L CSF3 CSF3R CSNK1A1 CSNK1D CSNK2A1 CSRP1 CSTB CTDSP2 CTNNB1 CTNND1 CTPS1 CTR9 CTRC CTSD CTTN CUL4A CUL4B CUL7 CUX1 CX3CL1 CXADR CXCL12 CXCL9 CXCR2 CXCR3 CYBA CYC1 CYFIP2 CYP1A2 CYP1B1 CYP27A1 CYP2A13 CYP4A11 DAXX DAZAP2 DBI DBN1 DBT DCTD DCTN6 DDB2 DDOST DDT DDX5 DEFA4 DEFB1 DENND2B DES DGKA DGKZ DHPS DLGAP5 DLX4 DMD DMPK DNAJB1 DNAJC2 DNASE1L1 DNASE1L3 DOCK1 DOK1 DPP6 DPT DPYSL3 DRAP1 DTYMK DUSP1 DUSP5 DUT DVL3 EBP ECHS1 EDC4 EDEM1 EEF1A1 EEF1B2 EEF1D EFNB2 EFR3A EGF EIF2B2 EIF2B5 EIF2S2 EIF3F EIF4A2 EIF4G3 EIF4H ELN ELOC EMC1 EMC2 EMG1 EMP3 ENG ENO1 ENPP1 ENTPD1 ENTREP1 EP300 EPB41 EPHA4 EPHB4 EPHX1 EPS8 ERCC4 ERF ERH ESD ESPL1 ESR1 ETFB ETV2 ETV4 ETV5 EVPL EZH1 EZH2 EZR F10 FAAH FABP2 FABP3 FAM193A FAM3C FANCC FARSA FAS FASN FDPS FDXR FEZ2 FGB FGD1 FGF2 FGF7 FGFR2 FGFR4 FGL2 FHL1 FHL2 FIG4 FILIP1L FKBP2 FKBP5 FLAD1 FLOT2 FLT1 FLT3LG FLT4 FMO1 FMO2 FMOD FOLR2 FOXF2 FOXM1 FOXO1 FRMPD4 FST FSTL1 FTH1 FTO FUT1 FUT8 FXN FZD2 FZD5 FZD9 G6PC1 G6PD GABRA1 GABRQ GALNS GALT GAMT GAP43 GAPDH GAS1 GATA3 GATAD1 GATD3 GBP1 GCG GCGR GCHFR GCM1 GCN1 GDF15 GDI1 GEM GFRA2 GFUS GGH GINS1 GIT2 GJA1 GJA5 GLRB GLRX GLUD1 GNAS GNB1 GNB3 GNL1 GOLGB1 GP2 GPC1 GPC3 GPD1L GPX1 GPX4 GRB10 GRB2 GRIA2 GSE1 GSTM5 GSTO1 GSTZ1 GTF3C2 GUCA2A GUCY1A2 GUCY1B1 GUK1 GUSB GYPC GZMH H1-10 H2AX H4C3 H4C9 HADHA HADHB HARS2 HAX1 HGF HK3 HLA-DMB HLA-DQA1 HMBS HMGB2 HMGCL HMGCS1 HMGN3 HMOX2 HNF4A HNRNPA1 HNRNPF HOXA9 HOXB6 HOXC5 HOXD10 HOXD9 HPCAL1 HPGD HRAS HSD11B2 HSF1 HSF4 HSP90AA1 HSP90AB1 HSPA13 HSPA2 HSPA6 HSPA9 HSPB1 HSPG2 HTR2B HTT HUWE1 HYOU1 ICAM1 ICAM3 ID4 IDI1 IER2 IFI16 IFI30 IFIT1 IFITM2 IGF1 IGFBP4 IGFBP5 IL10RB IL13 IL13RA1 IL15RA IL17A IL1RN ILF3 ILK INHA INHBA INPP4A INSR INTS9 IQCB1 IQGAP1 IRAK1 IRF9 IRS1 ITGA2B ITGAV ITGB1 ITGB2 ITIH1 ITPK1 ITPKA ITPKB ITPR1 JMJD1C JOSD1 JUN JUNB JUP KANK1 KARS1 KAT5 KCNB1 KCNMA1 KCNMB1 KCNN3 KDM4A KDM5C KHDRBS1 KHSRP KIAA0232 KIF1A KIF2C KIR2DL3 KLF3 KPNA2 KRT10 KRT17 KRT18 KRT5 KRT6B KRT7 KRT76 LAGE3 LAMA3 LAMP1 LAMP2 LAPTM5 LARP4B LASP1 LBR LCAT LCK LCN1 LCN2 LDHA LDLRAD4 LEFTY2 LGALS3 LHFPL2 LIF LIMK1 LIMK2 LMF2 LMO2 LPIN1 LPP LRRC23 LRRC41 LSP1 LTA4H LTBP2 LUM LYZ MAD1L1 MAD2L1BP MAML1 MAN2A1 MANF MAOB MAP2 MAP2K5 MAP4K1 MAPK4 MAPRE2 MAPT MARF1 MAT1A MATN2 MATR3 MBTPS1 MCM3 MDH1 ME3 MECOM MED12 MEF2C MEIS1 MESD MEST METAP1 METTL1 MFAP4 MFAP5 MFGE8 MGAT5 MGMT MGP MICB MITF MKNK1 MLLT3 MMP11 MMP2 MMP9 MNT MOB1A MOBP MORF4L2 MPP3 MPRIP MPV17 MRC1 MRPL23 MRPL28 MRPS21 MSLN MSN MT1F MT1X MTHFD2 MTOR MX2 MYBL1 MYBL2 MYH11 MYL2 MYL6B MYL9 MYO1C MYO1F MYO5A MYOD1 MZF1 NAP1L3 NAPA NBL1 NCAM1 NCAPD3 NCAPH2 NCOA4 NCSTN NDST2 NDUFB7 NEFL NELFE NELL2 NET1 NF1 NFE2 NFIL3 NFKB1 NFKBIA NFRKB NFX1 NHERF2 NID1 NME1 NNMT NNT NONO NOS1 NOS2 NPAT NPC1 NPEPPS NPY NPY1R NR1D2 NR1H3 NR1H4 NR5A1 NRCAM NRIP1 NSDHL NT5E NTRK3 NUDT1 NUDT2 NUP214 NUP88 NUP93 NUTF2 NXF1 OAT OCRL OLFM1 OR2H1 ORC3 P2RX1 P2RY10 P2RY4 P3H4 P4HB PABPC1 PABPC4 PAFAH1B3 PAK1 PAK2 PALM PARP4 PBX1 PBX2 PBXIP1 PCBD1 PCBP2 PCCB PCDH1 PCDHGB7 PCK1 PCK2 PCLAF PCM1 PCNA PCP4 PDCD4 PDGFRA PDIA5 PDIA6 PDK2 PDK3 PDLIM7 PDXDC1 PEA15 PENK PEPD PEX6 PFKM PFN1 PFN2 PGD PGK1 PGRMC1 PHB2 PHLDA1 PI4KA PI4KB PICALM PIEZO1 PIGB PIGF PIK3CA PIK3R1 PIK3R4 PIN1 PITPNA PITPNB PKD1 PKD2 PKIA PKM PKP4 PLAAT3 PLCG2 PLCL1 PLG PLN PLP1 PLP2 PLPP3 PLS1 PLXNB1 PMEL PMPCA PMS1 PMVK PNLIPRP1 POFUT1 POLB POLD2 POLD4 POLR2E POLR2L POLR3C POLRMT PPARD PPIA PPID PPIL2 PPP2CB PPP2R1A PPP2R2A PPP2R3A PPP2R5C PPP2R5D PPP3CB PPP3CC PPWD1 PRB4 PRCC PRDX3 PRDX4 PRKACA PRKACB PRKACG PRKAR1A PRKAR2B PRKDC PRKG2 PRMT5 PRNP PRPH PRPS1 PRUNE2 PSEN1 PSG11 PSMA1 PSMA3 PSMA6 PSMB10 PSMB2 PSMB9 PSMC3 PSMC5 PSMD11 PSMD4 PSMD8 PSME2 PSME4 PSMF1 PTGDS PTGER3 PTGES3 PTGFR PTGR1 PTK7 PTOV1 PTP4A1 PTPN1 PTPN12 PTPN7 PTPRA PTPRB PTPRF PTPRN PUF60 PUM1 PUM2 QSOX1 R3HDM1 RAB13 RAB1A RAB2A RAB30 RAB31 RAB40B RABEPK RABIF RAC1 RAD23A RAD23B RAE1 RAF1 RANBP1 RAP1GAP RAPGEF3 RASA1 RASSF2 RASSF7 RB1CC1 RBM15B RBM25 RBM5 RBMS2 RBMX RBP1 RFC3 RFTN1 RGS3 RHOA RHOB RIF1 RIMS3 RIN1 RNASE3 RNASE4 RNASEL RNF10 RNF103 RNF144A RNPS1 ROR1 RORB RPIA RPL14 RPL18 RPL24 RPL27A RPL32 RPL35 RPL36A RPL39 RPL4 RPL41 RPL7 RPL8 RPL9 RPS10 RPS15 RPS26 RPS27A RPS28 RPS29 RPS3 RPS3A RRAGB RRAS RRH RRM1 RSU1 RUNX1 RUNX2 RXRB S100A13 S100A4 S100B SAFB SAT1 SC5D SCNN1G SCP2 SCRN1 SDC1 SDC4 SDHC SEC14L1 SEC62 SECISBP2L SELL SEMA3C SEMA3F SERPING1 SERPINH1 SETDB1 SF1 SF3B2 SGK1 SH3BP2 SH3GL2 SHB SHMT1 SIK1 SIRPA SIX1 SLC10A2 SLC16A1 SLC23A2 SLC28A1 SLC2A4 SLC35B1 SLC5A5 SLC6A11 SLC6A2 SLC6A4 SLC6A8 SLC6A9 SLC8A1 SLC9A6 SLCO2A1 SLK SMAD7 SMARCA2 SMC1A SMG7 SMR3A SMTN SNAP25 SNAPC2 SNRNP27 SNRPA1 SNRPB SNRPD1 SNRPF SNRPG SNTA1 SON SORD SOX3 SP1 SP110 SP2 SPARC SPEG SPINK1 SPOCK1 SPP2 SPRR1A SPTAN1 SPTBN1 SQLE SRGN SRI SRP54 SRSF3 SRSF4 SRSF5 SSBP1 SSR2 SSTR1 SSTR3 ST14 ST3GAL2 ST6GALNAC2 STAT3 STAT4 STIP1 STMN2 STX16 STXBP2 STXBP3 SUMO1 SYN1 SYT1 TAC1 TACR2 TAF6 TAGLN TAGLN2 TAX1BP1 TAX1BP3 TBC1D5 TBX2 TBXA2R TCEAL1 TCF12 TFAP2A TFAP2C TFAP4 TG TGFB2 TGFB3 TGFBR2 TGFBR3 TGM2 THBS2 THBS3 THBS4 THRB THRSP THY1 TIMP3 TIMP4 TJP1 TK1 TLE1 TLE5 TLN2 TMED10 TMEM151B TMEM41B TMSB10 TNC TNFRSF25 TNNT2 TNPO1 TNR TOB2 TOMM20 TOP2A TP53 TPM4 TRA2A TRAF3 TRAF6 TRAP1 TRD TRH TRHR TRIB1 TRIB2 TRIM22 TRIM28 TRIP4 TSC2 TSG101 TSPAN7 TST TTC1 TTF1 TTK TTLL12 TUG1 TUT4 TXN TXNDC9 TXNIP TYMS TYRO3 UBA1 UBA7 UBC UBE3A UBE3C UCN UCP2 UGCG UMPS UPP1 UQCRH USP8 VAC14 VAMP3 VAMP7 VAT1 VCAM1 VCL VEGFA VEZF1 VGLL4 VPS72 VWF WARS1 WAS WASF3 WEE1 WT1 WTAP XRCC5 YBX1 YBX3 YES1 YWHAE YWHAZ ZBTB14 ZBTB16 ZBTB33 ZBTB35 ZFP36 ZFP36L1 ZFX ZKSCAN1 ZKSCAN7 ZMAT2 ZNF135 ZNF148 ZNF177 ZNF267 ZNF33A ZSCAN26 ZYX
